Source: Rummagene, which extracts columns of genes from supplementary tables. Genes are given as human symbols even where the study used another organism, and not in the table's order.

Genes (7): BCL2L11, BRAF, EGFR, ERBB2, KRAS, NRAS, PIK3CA
Column: CMJ-130-1446.nxml--Gene
Caption: mutations related to EGFR gene targeted therapy were added to the polygenic primer panel [**Table 1**]  The newly designed panel contains protein mutation loci of 7 genesEGFRExon 19Exon 20Exon 21KRASPIK3CABRAFBIMERBB2NRAS

Paper: PMC5463475
